Paper: PMC3234312
Gene lists read by software from the paper's tables and supplementary files (Rummagene). Names were converted to human gene symbols, whatever the organism studied; row order is not kept.

Column: v1.xml-Table_1-Gene
Genes (5): GAPDH, KLK2, NKX3-1, TMEFF1, TMPRSS2
